Source: Rummagene, which extracts columns of genes from supplementary tables. Genes are given as human symbols even where the study used another organism, and not in the table's order.

Genes (22): IL2RB, FLT1, TNFRSF8, IL18, SLAMF1, B3GAT1, IL17RA, LTF, LTA, CXCL12, FAS, SELP, PF4, CD53, PRTN3, ITGAE, CRLF2, BDNF, CD33, ENTPD1, FCGR2A, CD28
Column: ijms-25-05416.nxml-Table_3-HGNC

Genes (13): CCL5, SDC1, CD27, CD38, CXCL12, VCAM1, LIF, CCL14, IL34, SELL, BMP4, CD9, DPP4
Column: ijms-25-05416.nxml-Table_4-Unnamed_6

Paper: PMC11121818
